Paper: PMC6690133
Gene lists read by software from the paper's tables and supplementary files (Rummagene). Names were converted to human gene symbols, whatever the organism studied; row order is not kept.

Column: res-125-431-s006.xlsx-Sheet1-Unnamed_0
Genes (1760): AAMDC AARS1 AARS2 ABAT ABCB10 ABCB6 ABCB7 ABCB8 ABCC1 ABCC8 ABCC9 ABCD3 ABCF1 ABCF2 ABCF3 ABHD10 ABHD11 ABHD12 ABHD14B ABHD16A ABI1 ABLIM1 ACAA2 ACACB ACAD11 ACAD8 ACAD9 ACADL ACADM ACADS ACADSB ACADVL ACAT1 ACBD3 ACLY ACO1 ACO2 ACOT1 ACOT11 ACOT13 ACOT2 ACOT7 ACOT8 ACOX1 ACOX3 ACP6 ACSF3 ACSL1 ACSS1 ACSS2 ACTC1 ACTN1 ACTN2 ACTN4 ACTR10 ACTR1A ACTR1B ACY1 ACY3 ACYP1 ACYP2 ADCK1 ADD3 ADH1A ADH5 ADHFE1 ADK ADO ADPRH ADPRHL1 ADPRS ADSL ADSS1 AFG1L AFG3L2 AGA AGL AGPAT3 AHCYL1 AHNAK AHSA1 AIFM1 AIMP1 AIMP2 AIP AK1 AK2 AK3 AKAP1 AKR1A1 AKT1 ALAD ALDH1B1 ALDH2 ALDH3A2 ALDH4A1 ALDH5A1 ALDH6A1 ALDH7A1 ALDH9A1 ALDOA ALKBH7 ALPK3 AMACR AMPD3 ANK2 ANK3 ANKHD1 ANKRD1 ANKRD17 ANP32E ANTKMT ANXA11 ANXA2 ANXA5 ANXA6 ANXA7 AP1B1 AP1M1 AP2A1 AP2A2 AP2S1 AP3B1 AP3D1 APEH APEX1 APOBEC2 APOE APPL1 AQP1 ARCN1 ARF5 ARFGEF2 ARGLU1 ARHGAP1 ARHGAP17 ARHGDIA ARHGEF1 ARHGEF7 ARIH1 ARL3 ARL6IP5 ARMC1 ARMC6 ARPC1A ARPC2 ARPC3 ARPC4 ARPC5L ART3 AS3MT ASB2 ASPH ASRGL1 ATAD1 ATG16L1 ATIC ATP11A ATP1A1 ATP1A2 ATP1B1 ATP2A2 ATP2B1 ATP5F1A ATP5F1B ATP5F1C ATP5F1D ATP5F1E ATP5IF1 ATP5MF ATP5PB ATP5PF ATP5PO ATP6V0D1 ATP6V1B2 ATP6V1E1 ATXN10 ATXN2 AUH BABAM1 BAG1 BAG2 BAG3 BAG5 BAG6 BAX BCAM BCAT2 BCHE BCKDHA BCKDHB BCKDK BCL2L13 BCS1L BDH1 BICD2 BIRC6 BLOC1S1 BLVRA BLVRB BPHL BPNT1 BRI3BP BSG BTNL9 BZW1 BZW2 C1QBP C3 CACNA1C CACNA2D1 CACNB2 CALR CALU CAMK1 CAMK2D CAMK2G CAND1 CAND2 CANX CAP1 CAP2 CAPN2 CAPRIN1 CAPZA2 CAPZB CARS1 CARS2 CASQ2 CAT CAV1 CAVIN1 CAVIN2 CAVIN4 CBR1 CCAR1 CCDC124 CCDC141 CCDC47 CCDC51 CCDC90B CCS CCT2 CCT3 CCT4 CCT5 CCT7 CCT8 CD151 CD200 CD36 CD81 CDC37 CDH13 CDH2 CDIPT CDK5 CDK5RAP3 CDS2 CELF2 CFL2 CHCHD10 CHCHD3 CHMP1A CHMP2A CHMP4B CHMP5 CHMP7 CHP1 CIAO3 CIAPIN1 CISD1 CISD2 CKAP4 CKAP5 CKB CKM CKMT2 CLASP1 CLCC1 CLIC4 CLIC5 CLINT1 CLIP1 CLPB CLPP CLPTM1 CLPX CLTA CLTB CLTC CLU CLUH CLYBL CMAS CMC2 CMPK2 CMYA5 CNDP2 CNN3 COA7 COASY COBLL1 COL6A1 COL6A2 COL6A3 COLGALT1 COMMD3 COMMD9 COMT COPA COPB1 COPB2 COPE COPG1 COPG2 COPS3 COPS4 COPS5 COPS6 COPS7A COPS8 COQ10A COQ3 COQ5 COQ6 COQ7 COQ9 CORO1B CORO1C CORO6 COX16 COX4I1 COX5A COX6A2 COX6B1 COX7A1 COXFA4 CP CPNE1 CPNE3 CPOX CPPED1 CPQ CPSF6 CPT1A CPT1B CPT2 CRAT CRELD1 CRIP2 CRK CRKL CROT CRYAB CRYZ CS CSE1L CSNK2B CSRP3 CST3 CTBP1 CTNNA1 CTNNA3 CTNNB1 CTNND1 CTSB CTSD CTSL CUL1 CUL4A CUTA CYB5A CYB5B CYB5R1 CYB5R3 CYC1 CYFIP1 CYP4B1 CYTH1 D2HGDH DAAM1 DAD1 DAG1 DAP3 DAZAP1 DBI DBT DCAF6 DCAF7 DCAF8 DCAKD DCPH1 DCTN1 DCTN2 DCTN3 DCTN4 DCTPP1 DDAH2 DDB1 DDOST DDT DDX17 DDX23 DDX28 DDX39B DDX42 DDX5 DDX6 DECR1 DENND4B DENND4C DES DFFA DGAT2 DGUOK DHDH DHODH DHRS1 DHRS11 DHRS4 DHRS7 DHRS7C DHX15 DHX29 DHX9 DIABLO DIP2C DLAT DLD DLST DMAC1 DMD DNAJA2 DNAJA3 DNAJA4 DNAJB11 DNAJB2 DNAJB4 DNAJB5 DNAJC1 DNAJC11 DNAJC28 DNAJC3 DNAJC30 DNAJC5 DNM1L DNM2 DNPEP DOHH DPM1 DPP3 DPP9 DPYSL2 DPYSL3 DRAP1 DRG1 DSG2 DSP DST DSTN DTNA DUSP3 DYNC1H1 DYNC1I2 DYNC1LI1 DYNC1LI2 DYSF EARS2 ECH1 ECHDC1 ECHDC2 ECHDC3 ECHS1 ECI1 ECI2 ECSIT EDC4 EEA1 EEF1A2 EEF1D EEF2 EFR3A EFTUD2 EGLN1 EHBP1 EHBP1L1 EHD1 EHD2 EHD4 EHHADH EIF2B4 EIF2B5 EIF3A EIF3B EIF3C EIF3D EIF3E EIF3F EIF3G EIF3I EIF3K EIF3L EIF3M EIF4A2 EIF4A3 EIF4B EIF4G1 EIF4G2 EIF4H EIF5 EIF5B EIF6 ELAVL1 ELOC EMC1 EMC4 EMC8 EML1 EML2 ENAH ENDOG ENG ENO3 ENPP4 ENTPD1 EPB41 EPB41L2 EPHX1 EPHX2 EPRS1 EPS15L1 ERAP1 ERC1 ERI3 ERP29 ERP44 ESAM ESD ESYT1 ESYT2 ETF1 ETFA ETFB ETFDH ETHE1 EXOC3 EXOC4 EXOC8 EZR F13A1 FABP4 FADD FAF1 FAH FAHD1 FAM162A FAM174B FAM20B FAM234A FARS2 FARSA FASN FASTKD2 FASTKD4 FBN1 FBP2 FBXO22 FBXO40 FDX1 FDXR FECH FERMT2 FGF1 FHL1 FHL2 FHL3 FHOD3 FILIP1 FIS1 FKBP15 FKBP1A FKBP3 FKBP4 FKBP8 FKBP9 FLAD1 FLNA FLNB FLNC FLOT1 FLOT2 FMO1 FMO2 FN1 FN3K FNTA FOXRED1 FRY FSD2 FTH1 FUBP1 FUCA2 FUNDC2 FXR1 FXR2 FYCO1 G3BP1 GAA GADD45GIP1 GALK1 GALT GANAB GART GATB GBE1 GBP2 GCAT GCDH GDI1 GDI2 GET3 GET4 GFER GFM1 GFM2 GFUS GGA1 GGA2 GIMAP4 GIT1 GJA1 GK GLG1 GLOD4 GLRX5 GLS GLUD1 GLUL GMPPA GMPR GNA11 GNAI2 GNAO1 GNAQ GNAS GNB1 GNB2 GNPAT GOLGA2 GOLGA3 GOLGA4 GOLGA5 GOLGB1 GOLPH3 GOT1 GOT2 GPAM GPC1 GPD1 GPD1L GPHN GPT GPX1 GRHPR GRIPAP1 GRPEL1 GRSF1 GSK3A GSK3B GSPT1 GSR GSS GSTA4 GSTK1 GSTM1 GSTM5 GSTO1 GTF2I GUK1 GYS1 H1-0 H1-4 H6PD HADH HADHA HAGH HARS1 HARS2 HCCS HDGF HDHD2 HDHD3 HDLBP HECTD1 HHATL HIBADH HIBCH HINT1 HINT2 HK1 HK2 HMGCL HMGCS2 HMOX2 HNRNPA2B1 HNRNPAB HNRNPC HNRNPD HNRNPDL HNRNPF HNRNPH2 HNRNPK HNRNPL HNRNPLL HNRNPM HNRNPR HNRNPUL1 HNRNPUL2 HOMER1 HOMER2 HP1BP3 HRC HSD17B10 HSD17B4 HSDL1 HSDL2 HSP90AB1 HSP90B1 HSPA12B HSPA13 HSPA4 HSPA5 HSPA9 HSPB2 HSPB3 HSPB6 HSPB7 HSPB8 HSPBP1 HSPG2 HTATSF1 HTRA2 HUWE1 HYOU1 HYPK IARS1 IARS2 IBA57 IDE IDH1 IDH2 IDH3A IDH3B IDH3G IGBP1 IGF2R ILF3 ILK IMMT IMPA1 IMPA2 INPP5A INPPL1 INSR IPO4 IPO5 IPO7 IQGAP1 IRGM IRGQ ISCA2 ISCU ISOC1 ITGA1 ITGA5 ITGA6 ITGA7 ITGAV ITGB1 IVD IVNS1ABP JPH2 JUP KANK2 KARS1 KCNJ11 KCTD12 KHDRBS1 KIF1B KIF5B KLC1 KLC2 KLHL40 KLHL41 KPNA4 KPNB1 KRAS KTN1 L3HYPDH LACTB LAMA2 LAMA4 LAMA5 LAMB1 LAMB2 LAMC1 LAMP1 LAP3 LARS1 LARS2 LASP1 LBR LCLAT1 LCP1 LDB3 LDHA LDHB LDHD LETM1 LGALS1 LIAS LIMCH1 LIMS1 LIN7C LIPT1 LMAN1 LMAN2 LMCD1 LMNA LMO7 LMOD2 LNPEP LONP1 LONP2 LPL LRBA LRG1 LRPAP1 LRPPRC LRRC10 LRRC47 LRRC59 LRRFIP1 LTA4H LYPLA1 LZIC MACF1 MACROD1 MANBA MANF MAOB MAP1S MAP2K1 MAP2K2 MAP3K20 MAP4 MAP7D1 MAPK1 MAPK3 MAPKAPK2 MAPRE2 MAPRE3 MAPT MARCHF5 MARS2 MAT2A MAT2B MATR3 MB MBLAC2 MBNL1 MCAT MCCC1 MCCC2 MCEE MCL1 MCUR1 MDH1 MDH2 MDP1 ME1 ME3 MECP2 MECR MESD METAP2 MFF MFGE8 MFN1 MFN2 MGLL MIA3 MIEF1 MIMS1 MIPEP MLEC MLYCD MMAA MMUT MOCS1 MOGS MPC2 MPI MPST MPV17 MRI1 MRPL10 MRPL11 MRPL12 MRPL14 MRPL16 MRPL17 MRPL18 MRPL19 MRPL2 MRPL20 MRPL21 MRPL24 MRPL28 MRPL3 MRPL37 MRPL38 MRPL39 MRPL4 MRPL40 MRPL41 MRPL43 MRPL44 MRPL45 MRPL46 MRPL49 MRPL50 MRPL54 MRPL55 MRPL57 MRPL9 MRPS15 MRPS17 MRPS18A MRPS21 MRPS22 MRPS24 MRPS25 MRPS26 MRPS27 MRPS28 MRPS30 MRPS31 MRPS34 MRPS35 MRPS6 MRPS7 MRPS9 MSI2 MSN MSRA MSRB2 MSRB3 MTA1 MTARC2 MTCH1 MTERF2 MTFP1 MTFR1L MTHFD1 MTOR MTX1 MTX2 MVP MYADM MYBBP1A MYBPC3 MYG1 MYH11 MYH14 MYH6 MYH7 MYH9 MYL12A MYL2 MYL3 MYL4 MYO18A MYO18B MYO1C MYOM1 MYOM2 MYOZ2 MYPN MYZAP NAA25 NACA NADK2 NAGK NAMPT NAP1L4 NAPA NAPRT NARS1 NASP NBEAL1 NCEH1 NCK1 NCLN NCSTN NDRG2 NDUFA1 NDUFA10 NDUFA11 NDUFA13 NDUFA2 NDUFA3 NDUFA5 NDUFA6 NDUFA7 NDUFA8 NDUFA9 NDUFAF1 NDUFAF2 NDUFAF3 NDUFAF4 NDUFB10 NDUFB11 NDUFB5 NDUFB6 NDUFB7 NDUFB8 NDUFB9 NDUFC2 NDUFS1 NDUFS2 NDUFS3 NDUFS4 NDUFS6 NDUFS7 NDUFS8 NDUFV1 NDUFV2 NDUFV3 NEBL NEDD4 NEK9 NENF NES NEXN NFIB NFKB1 NFS1 NFU1 NHLRC2 NID1 NID2 NIF3L1 NIPSNAP2 NISCH NIT1 NIT2 NLN NLRX1 NME3 NMNAT3 NMT1 NOL3 NOLC1 NOMO1 NONO NPEPPS NPLOC4 NPTN NQO1 NRAP NSFL1C NSUN2 NSUN4 NT5C1A NT5C3B NT5DC3 NT5M NTMT1 NUB1 NUCB1 NUCLEOLIN NUDCD3 NUDT12 NUDT13 NUDT19 NUDT2 NUDT6 NUDT7 NUDT8 NUMA1 NUP93 OAT OBSCN OBSL1 OCIAD1 OGA OGDH OGDHL OGFR OGT OMA1 OPA1 OPA3 OPLAH OPTN OSBP OSBPL11 OSBPL8 OTUB1 OTUD4 OTUD6B OXA1L OXCT1 OXNAD1 OXSM OXSR1 P4HA1 P4HA2 P4HB PA2G4 PACS1 PACSIN2 PACSIN3 PAFAH1B1 PAICS PAIP1 PALLD PALMD PAM PANK4 PAQR9 PARK7 PARP1 PARS2 PARVA PARVB PBXIP1 PCBP1 PCCA PCCB PCM1 PCMT1 PCNT PCYOX1 PCYT1A PCYT2 PDAP1 PDCD6IP PDE1C PDF PDHA1 PDHB PDHX PDIA3 PDIA4 PDIA6 PDK1 PDK2 PDK4 PDLIM5 PDP1 PDP2 PDPR PDSS2 PDXDC1 PEPD PERM1 PEX10 PEX14 PEX19 PFAS PFDN2 PFDN4 PFDN5 PFKFB2 PFKL PFKM PFKP PFN1 PGAM2 PGAM5 PGD PGLS PGM2 PGM5 PGP PGRMC2 PHB2 PHLDB1 PHOSPHO1 PHPT1 PHYH PHYHD1 PI4KA PICALM PIGS PIN1 PITRM1 PKM PKN1 PKP2 PLAA PLBD2 PLCD1 PLEC PLIN2 PLIN3 PLIN4 PLIN5 PLOD1 PLPBP PLS3 PLXNB2 PM20D2 PMPCA PMPCB PNKD PNPLA2 PNPLA8 PNPO PNPT1 PODXL POLDIP2 POPDC1 POPDC2 POR PPA2 PPCS PPIB PPIF PPM1A PPM1E PPM1F PPM1G PPM1K PPME1 PPOX PPP1CA PPP1CB PPP1R12A PPP1R12B PPP1R12C PPP1R3A PPP1R3D PPP2CA PPP2R1A PPP2R3A PPP2R5E PPP3CA PPP5C PPP6R3 PPT1 PPTC7 PRDX2 PRDX3 PRDX4 PRDX5 PRDX6 PREP PREPL PRKAA2 PRKAB2 PRKACA PRKAG1 PRKAR1A PRKAR2A PRKCD PRKCSH PRMT1 PRMT5 PRMT7 PRODH PRPF19 PRPF8 PRRC1 PRXL2A PRXL2B PSAP PSMA1 PSMA2 PSMA4 PSMA6 PSMA7 PSMB1 PSMB10 PSMB2 PSMB4 PSMB5 PSMB6 PSMB7 PSMB8 PSMC1 PSMC2 PSMC3 PSMC4 PSMC5 PSMD1 PSMD11 PSMD12 PSMD13 PSMD2 PSMD3 PSMD4 PSMD6 PSMD7 PSMD8 PSMD9 PSME1 PSME4 PSPC1 PTER PTGDS PTGES2 PTGR2 PTGR3 PTPN11 PTRH2 PURA PURB PVR PYCARD PYCR3 PYGB PYGM QDPR QRSL1 RAB12 RAB1A RAB1B RAB21 RAB35 RAB3A RAB3IP RAB5A RAB5C RABEP1 RABGAP1 RABGGTA RAC1 RACK1 RAD23A RAD23B RALA RANBP1 RANBP9 RANGAP1 RAPH1 RARS1 RASIP1 RBBP7 RBM17 RBM24 RBM25 RBM39 RCN2 RCSD1 RDH13 RDH14 RDX REEP5 RETREG1 REXO2 RHEB RHOG RHOT1 RHOT2 RILP RILPL1 RIOX2 RIPOR1 RMDN1 RMDN3 RNF114 RNF123 RNH1 RNPEP RO60 ROCK2 ROMO1 RPL3L RPL8 RPLP0 RPN1 RPN2 RPS15 RPS3 RPS5 RPS6KA3 RPS9 RRAD RRAS2 RRBP1 RSU1 RTCA RTCB RTN2 RTN3 RTN4 RUFY1 RUVBL2 RYR2 S100A1 S100A10 S100A13 SAE1 SAFB SAMM50 SAR1A SAR1B SARS2 SART3 SBDS SBF1 SCAMP3 SCARB2 SCCPDH SCFD1 SCO1 SCO2 SCP2 SCRN2 SCRN3 SDHA SDHAF1 SDHAF2 SDHAF4 SDHB SDR39U1 SEC11A SEC13 SEC22B SEC23A SEC23IP SEC24C SEC31A SEC31B SELENBP1 SEPTIN4 SEPTIN7 SEPTIN9 SERBP1 SERPINH1 SF3A3 SF3B1 SFPQ SGCA SGCB SGCD SGCG SGPL1 SGTA SH3BGR SH3BGRL3 SH3GLB1 SH3GLB2 SH3KBP1 SHMT2 SIGMAR1 SIRT2 SIRT3 SIRT5 SKIC2 SKIC8 SLC12A7 SLC16A1 SLC25A11 SLC25A12 SLC25A13 SLC25A20 SLC25A22 SLC25A3 SLC25A34 SLC25A4 SLC25A42 SLC25A46 SLC25A5 SLC27A1 SLC2A4 SLC30A9 SLC35F6 SLC44A2 SLC8A1 SLIRP SLK SLMAP SMARCC2 SMC3 SMIM12 SMPD1 SMPD2 SMPDL3A SMTN SMYD1 SMYD2 SNAP47 SND1 SNRNP70 SNTA1 SNX27 SNX9 SOD1 SOD2 SORBS1 SORBS2 SPAG7 SPAG9 SPARC SPART SPEG SPG7 SPHK2 SPR SPRYD4 SPTA1 SPTAN1 SPTB SPTBN1 SQOR SQSTM1 SRI SRL SRP14 SRP68 SRPK2 SRPK3 SRRT SRSF1 SRSF2 SSPN SSR4 ST13 STARD7 STAT1 STAT3 STAT5B STIP1 STK24 STK39 STOM STOML2 STRAP STRIP2 STRN3 STRN4 STT3A STUB1 STX12 STX7 SUCLA2 SUCLG1 SUN1 SUN2 SUOX SUPV3L1 SURF1 SURF4 SVIL SYNCRIP SYNE1 SYNE2 SYNGR1 SYNGR2 SYNPO2 SYNPO2L TACC2 TACO1 TAF15 TAGLN TAGLN2 TALDO1 TANGO2 TAOK1 TARDBP TARS2 TBC1D24 TBC1D4 TBC1D9B TBCB TBCC TCAP TCEA3 TCERG1 TCOF1 TCP1 TECRL TEFM TEX264 TFG TFRC TGM2 THEM6 THNSL1 THNSL2 THOP1 THRAP3 THTPA TIGAR TIMM10B TIMM13 TIMM17B TIMM21 TIMM44 TIMM50 TIMM8B TIMMDC1 TJP1 TKT TLN1 TLN2 TMCC1 TMED4 TMED9 TMEM109 TMEM11 TMEM143 TMEM177 TMEM205 TMEM43 TMEM65 TMOD1 TMOD3 TMPO TMX1 TMX4 TNFAIP8 TNNC1 TNNI3 TNNI3K TNNT2 TNS1 TOLLIP TOM1L2 TOMM34 TOMM40 TOR1AIP1 TOR1B TPD52L2 TPI1 TPM1 TPM2 TPM3 TPM4 TPR TRABD TRAF2 TRAK1 TRAP1 TRAPPC2L TRAPPC3 TRAPPC5 TRAPPC8 TRAPPC9 TRDN TRIM28 TRIM54 TRIM55 TRIM72 TRIP10 TRIP11 TRMT10C TRMU TSFM TSNAX TST TTC1 TTC19 TTC38 TTLL12 TTN TUBA4A TUBA8 TUBB2A TUBB4B TWF2 TXLNB TXN2 TXNDC12 TXNRD1 TXNRD2 UBA1 UBA3 UBAC1 UBAP2L UBE2M UBE2O UBE2R2 UBE3A UBR3 UBR4 UBTF UBXN1 UBXN6 UCP3 UFC1 UGGT1 UGP2 UNC45B UPF1 UQCC1 UQCC2 UQCC5 UQCR10 UQCRC1 UQCRC2 UQCRFS1 UQCRH UQCRQ UROD USP13 USP15 USP28 USP47 USP5 USP9X UTRN VAPA VAPB VARS1 VARS2 VAT1 VCL VCP VDAC1 VDAC2 VIM VLDLR VPS13C VPS13D VPS25 VPS26A VPS26B VPS29 VPS33A VPS35 VPS37C VPS4A VWA8 WARS1 WBP2 WDR1 WDSUB1 WFS1 XDH XIRP1 XIRP2 XPNPEP1 XPNPEP3 XPO7 YARS1 YARS2 YBX1 YBX3 YKT6 YWHAB YWHAE YWHAG YWHAH YWHAZ
